Gene lists read by software from the paper's tables and supplementary files (Rummagene). Names were converted to human gene symbols, whatever the organism studied; row order is not kept.

Genes (7): ATP5PF F2 F3 F5 F7 F8 F9
Column: gels-09-00375.nxml--Batch_Codes; gels-09-00375.nxml--Batch_No
Caption: which is within the acceptable pH range (5–5.5) for topical treatments. Table 1 and **Table 2**  Effects of formulation variables on in vitro drug release and viscosity% Cumulative Drug Release (4 h)UnitF1F2F3F4F5F6F7F8F9

Paper: PMC10217022
